Gene lists read by software from the paper's tables and supplementary files (Rummagene). Names were converted to human gene symbols, whatever the organism studied; row order is not kept.

Genes (13): NBN, UBIAD1, CTCF, CHD8, SCRIB, SMARCC1, EIF4G2, ACVR1B, SMAD2, NF2, WLS, GNPNAT1, PPP1R8
Column: Table2.XLSX-Sheet2-Gene_Symbol
Caption: Click here for additional data file

Paper: PMC9207522
